Paper: PMC9886283 (part 167 of 238)
Gene lists read by software from the paper's tables and supplementary files (Rummagene). Names were converted to human gene symbols, whatever the organism studied; row order is not kept.

Column: Table1.XLSX-target_module_dn_symbol-Unnamed_124
Caption: Click here for additional data file
Genes (2497): AACS AAR2 AARS1 AARSD1 ABCC4 ABCC5 ABCD2 ABCF3 ACACA ACADM ACAT1 ACAT2 ACBD3 ACBD4 ACD ACE ACKR3 ACKR4 ACLY ACOT7 ACOT9 ACOX1 ACP5 ACSF2 ACSL1 ACTL6A ACTR10 ACTR1A ACTR8 ACVR2A ACVRL1 ADAM10 ADAM17 ADAM19 ADAM22 ADAMTS1 ADAMTS2 ADAR ADCY7 ADGRB3 ADGRE5 ADGRG6 ADGRL1 ADH5 ADI1 ADK ADNP ADPRM AFF1 AFG3L2 AGER AGGF1 AGPS AHNAK AIMP2 AIRIM AJAP1 AK1 AK5 AKAP1 AKAP10 AKR1A1 AKR1B1 AKR7A2 ALAD ALAS1 ALDH18A1 ALDH1A3 ALDH1L1 ALDH7A1 ALDOA ALG12 ALG3 ALG6 ALOXE3 ALPL AMD1 AMOT AMPD1 AMT ANAPC13 ANAPC5 ANGPTL2 ANKEF1 ANKFY1 ANKH ANKMY1 ANKRA2 ANKRD2 ANKRD46 ANP32B ANXA1 ANXA11 ANXA3 ANXA4 ANXA7 AP2B1 AP4E1 AP5Z1 APEH API5 APIP APLNR APOBR APOE AQP3 AQP4 ARAF ARF1 ARF4 ARF5 ARFIP2 ARG1 ARG2 ARGLU1 ARHGAP1 ARHGAP19 ARHGAP24 ARHGAP25 ARHGAP33 ARHGAP5 ARHGDIA ARHGEF15 ARHGEF28 ARHGEF5 ARID4A ARID4B ARIH2 ARL14 ARL2 ARL2BP ARL3 ARL4C ARL5A ARL6IP1 ARL6IP4 ARMC6 ARMCX4 ARNT2 ARPC1A ARPC1B ARPC5L ARPP19 ARRB2 ARSA ASAH1 ASAP2 ASCC3 ASF1B ASIC2 ASMTL ASPA ASPHD1 ASRGL1 ATAT1 ATF1 ATF5 ATF7IP2 ATG12 ATG2A ATG9A ATMIN ATP11B ATP13A2 ATP1A1 ATP1B2 ATP2A3 ATP2B3 ATP2C1 ATP5F1A ATP5F1D ATP5F1E ATP5MC1 ATP5MC3 ATP5ME ATP6V0B ATP6V0D1 ATP6V0E1 ATP6V1A ATP6V1B2 ATP6V1D ATP6V1E1 ATP9A ATR ATRAID ATRNL1 ATXN2 AUH AURKA AURKAIP1 AUTS2 AVPI1 AVPR1A B4GALT4 B4GALT7 BACE2 BACH2 BAD BAG2 BAG6 BAIAP2 BAP1 BATF3 BAX BAZ1A BAZ2A BCAN BCKDK BCL2L10 BCL7B BCR BEAN1 BECN1 BEGAIN BEND5 BEST1 BET1 BET1L BHMT2 BICD1 BIRC2 BIRC3 BIRC5 BLCAP BLK BLMH BLNK BLTP1 BLTP2 BLVRA BMERB1 BMI1 BMS1 BNC1 BNIP3 BNIP3L BOP1 BPHL BRAP BRD3 BRD3OS BRD8 BRINP1 BRINP3 BRIX1 BRMS1 BRPF1 BRSK2 BSN BTBD8 BTG1 BTN2A1 BUB1 BUB1B BUB3 BUD23 BUD31 BYSL C10orf88 C11orf24 C11orf58 C14orf93 C1GALT1 C1QA C1QBP C1QTNF1 C1R C1orf174 C1orf50 C2 C21orf91 C2CD2L C2orf68 C3orf18 CA5B CA8 CACFD1 CACNA1C CACNB3 CACNG2 CALCOCO2 CALHM2 CALML4 CALY CAMK1G CAMK2N1 CAMK4 CAMLG CAMP CANT1 CAP1 CAP2 CAPN11 CAPN5 CAPNS1 CAPZA2 CAPZB CARD8 CARD9 CARF CASC3 CASD1 CASK CASKIN2 CASP2 CASP8 CAVIN1 CBFB CBL CBLB CBR3 CBR4 CBX3 CBX6 CCDC121 CCDC134 CCDC28A CCDC28B CCDC6 CCDC68 CCDC81 CCDC85B CCIN CCK CCL19 CCL23 CCL4 CCN1 CCN4 CCN5 CCNA2 CCNB1 CCND1 CCNG1 CCNH CCNI CCNJ CCP110 CCS CCT3 CCT4 CCT5 CCT6B CD151 CD160 CD2AP CD302 CD320 CD44 CD55 CD58 CD63 CD68 CD79B CD8A CD9 CDA CDC123 CDC14A CDC20 CDC25A CDC25B CDC25C CDC6 CDC7 CDH1 CDH2 CDH22 CDH5 CDH8 CDIP1 CDK1 CDK14 CDK19 CDK2AP1 CDK2AP2 CDK4 CDKL2 CDKN1A CDKN3 CDR2 CDS1 CDT1 CDV3 CEACAM6 CEBPD CELF2 CELSR1 CENPA CENPF CENPO CENPU CEP15 CEP170B CEP295 CEP350 CERS4 CFAP20 CFAP410 CFB CGGBP1 CHAC1 CHAF1A CHCHD7 CHD3 CHEK2 CHKA CHKB CHMP2A CHMP4A CHMP7 CHPT1 CHRDL1 CHST1 CHST10 CIAO2B CIB1 CILP CKAP4 CKAP5 CKS1B CKS2 CLCA2 CLCA4 CLDN18 CLDN5 CLEC10A CLEC1A CLEC2B CLEC5A CLEC7A CLIC1 CLIC2 CLIC4 CLINT1 CLN8 CLPB CLSTN1 CLSTN3 CLTB CLTC CLTCL1 CMC2 CMKLR1 CMTM6 CNDP2 CNGA1 CNIH4 CNKSR2 CNNM1 CNOT7 CNOT9 CNPPD1 CNTLN COA1 COA3 COASY COG2 COIL COL4A2 COL4A5 COLEC12 COLGALT2 COMMD3 COMMD8 COPB2 COPS4 COPS5 COPS6 COPZ1 COPZ2 COQ3 COQ6 COQ8A CORO1B COTL1 COX10 COX4I1 COX6B1 COX7A1 COX8A CPQ CPTP CRABP2 CRADD CRH CRISP2 CRISPLD2 CRK CRLF3 CROCC CRTAP CRTC1 CRTC3 CRY2 CRYBG3 CRYL1 CRYM CRYZ CRYZL1 CSDC2 CSE1L CSF1 CSNK1A1 CSNK2B CSRP1 CSRP2 CSTB CTAGE9 CTDNEP1 CTDSP2 CTNNBIP1 CTNND1 CTNS CTR9 CTRL CTSD CTSG CTSO CUEDC2 CUL2 CUL4B CWH43 CXCL1 CXCL2 CXCR6 CYB5R3 CYC1 CYFIP1 CYP2C9 CYP2E1 CYP39A1 CYP46A1 CYP4F11 CYP51A1 DAAM2 DAD1 DAG1 DAP DAZAP1 DAZAP2 DBF4 DBF4B DCHS1 DCLK2 DCLRE1C DCN DCP1A DCTD DCTN1 DCUN1D2 DCXR DDAH1 DDIT4 DDRGK1 DDX11 DDX17 DDX31 DDX39A DDX46 DDX5 DDX54 DEAF1 DECR2 DENND1B DENND1C DENND5B DGCR8 DHCR24 DHFR DHPS DHRS1 DHRS12 DHRS7B DHX15 DHX30 DHX9 DIDO1 DIMT1 DIO1 DIPK1A DIPK2B DIXDC1 DKC1 DKK3 DLC1 DLD DLG4 DLGAP5 DMAC2L DMD DMPK DNAAF2 DNAH6 DNAH7 DNAI2 DNAJA1 DNAJA3 DNAJB4 DNAJC17 DNAJC2 DNAJC9 DNM1L DNMT3A DOCK3 DOCK5 DOK2 DOP1A DOP1B DPF1 DPH2 DPP6 DPYSL2 DRAP1 DRC3 DRG1 DRICH1 DSC1 DSE DSG3 DSN1 DTYMK DUS4L DUSP11 DUSP14 DUSP3 DYM DYNC2H1 DYNLL1 DYNLRB1 DYNLT3 DYRK1B DYSF E2F1 E4F1 EBNA1BP2 EBP ECH1 ECHDC1 ECHS1 EDC3 EDC4 EDEM1 EDF1 EDN1 EEF1A1 EEF1AKMT3 EEF1D EEIG1 EFCAB11 EFCAB14 EFHD2 EFNB1 EFNB3 EFR3B EGFR EGLN3 EHBP1 EHMT2 EIF1AX EIF2D EIF3E EIF3I EIF3K EIF4A1 EIF4EBP1 EIF4H EIF5 EIF6 ELAC2 ELAVL3 ELAVL4 ELK3 ELMO3 ELN ELOVL1 ELOVL4 ELP1 EMC7 EMC8 EMC9 ENG ENO1 ENOPH1 ENOSF1 ENTPD1 ENTR1 EP300 EP400 EPB41L2 EPHA4 EPHB1 EPHB3 EPHB4 EPHX1 EPHX2 EPN3 EPRS1 EPS15L1 ERAL1 ERAP1 ERBB2 ERCC3 ERCC8 ERG28 ERH ERICH1 ERN1 ERP29 ESD ETF1 ETFB ETS2 ETV3 ETV7 EVI2A EWSR1 EXD2 EXO1 EXOSC4 EXOSC7 EXOSC9 EXT1 EZH2 F3 FAM107A FAM110B FAM131B FAM149B1 FAM184A FAM216A FAM222B FAM234B FAM53C FANCG FAR2 FARP1 FASTKD4 FAT1 FAT2 FAU FBL FBN1 FBXO21 FBXO3 FBXO5 FBXO7 FBXO9 FBXW11 FCER1A FCGR2B FCGR2C FDFT1 FDPS FERMT2 FEZ2 FFAR3 FGD1 FGD2 FGD6 FGF7 FIBP FILIP1L FIRRM FKBP10 FKBP15 FKBP1A FKRP FLNA FLT3LG FNBP4 FOCAD FOLR3 FOSB FOSL1 FOXC2 FOXD2 FOXE1 FOXM1 FOXO1 FOXO3 FRAT2 FRMPD1 FRMPD4 FRY FRZB FST FSTL1 FTL FTSJ3 FURIN FUT3 FUT8 FXYD5 FZD10 FZD6 G0S2 G3BP1 GAB1 GAB2 GABARAPL2 GABBR2 GABRA4 GABRA5 GADD45GIP1 GAK GAL3ST4 GALE GALK1 GALK2 GALNS GALNT10 GALNT11 GALNT2 GALNT7 GAPVD1 GART GAS1 GATA2 GATA6 GBX2 GCAT GCC1 GCKR GDAP1 GDF15 GDI2 GEMIN2 GET1 GFPT1 GFUS GGCT GGH GGPS1 GIMAP6 GINS2 GIPC2 GJA1 GJA5 GLOD4 GLT8D1 GLT8D2 GMDS GMFG GMPPA GMPR2 GMPS GNA15 GNAI2 GNB1L GNB2 GNE GNG11 GNG13 GNG4 GNG5 GNL2 GNL3 GNRH1 GNS GOLM1 GOLPH3 GOLPH3L GOLT1B GOSR2 GPATCH3 GPC5 GPKOW GPN3 GPR107 GPR135 GPR143 GPR157 GPR161 GPR20 GPR3 GPR37L1 GPR63 GPR87 GPRASP1 GPX4 GRAP GRB14 GRB7 GRHL2 GRIK2 GRIN1 GRK2 GRK3 GRN GRPEL1 GSDMB GSPT1 GSS GSTA1 GSTK1 GSTP1 GTF2A2 GTF2E1 GTF2H5 GTPBP3 GTPBP8 GUK1 H1-0 H1-10 H1-2 H2AX H2BC12 H2BC21 H2BC9 HACD1 HACD3 HADHB HAPLN2 HAT1 HAUS4 HAUS5 HCFC1 HCFC2 HDAC2 HDDC2 HEATR3 HECTD3 HECTD4 HERC4 HIGD1A HIGD2A HIP1 HIPK2 HIVEP2 HLA-A HLA-DPB1 HLA-DQA1 HLA-DQB1 HLF HLTF HLX HMG20B HMGA2 HMGB2 HMGCL HMGCR HMGCS1 HMGN4 HMMR HNRNPA1 HNRNPA2B1 HNRNPAB HNRNPC HNRNPD HNRNPDL HNRNPF HNRNPH1 HNRNPK HNRNPU HOXB3 HOXB7 HOXD9 HRAS HRH3 HRK HS2ST1 HSBP1 HSD11B1 HSD17B10 HSD17B11 HSD17B2 HSD17B4 HSDL2 HSP90AA1 HSP90B1 HSPA4L HSPA8 HSPA9 HSPB3 HSPE1 HSPG2 HTR2B HYAL2 IARS1 IARS2 ICAM3 ICAM5 ICE1 ICMT ID3 IDO1 IDS IER2 IFFO1 IFI27 IFI44 IFIH1 IFNGR2 IFT122 IFT20 IFT22 IFT27 IFT52 IFT56 IFT70A IGF1R IGF2R IGFBP4 IGFBP5 IGFBP6 IGSF1 IGSF3 IGSF6 IL10 IL10RA IL10RB IL11RA IL17RC IL1R1 IL24 IL27RA IL2RB IL2RG IL32 IL7 IL7R ILK IMPA1 IMPA2 ING3 INKA2 INPP5A INPP5E INPPL1 INTS13 IPO7 IPO8 IPPK IQCK IQSEC1 IRAK1 IRF8 IRS2 ISOC1 ITFG1 ITGA1 ITGAE ITGAX ITGB3BP ITGB5 ITPR3 ITSN1 JADE1 JADE2 JCAD JHY JOSD1 JPH2 JPT1 JTB KALRN KANK3 KAT5 KAT7 KATNIP KBTBD11 KBTBD2 KBTBD4 KCNA1 KCNA5 KCNB1 KCNC1 KCNC4 KCNIP1 KCNIP2 KCNJ12 KCNJ3 KCNJ6 KCNK5 KCNMB2 KCNN3 KCNQ2 KCNS3 KCTD12 KCTD13 KCTD3 KCTD9 KDELR2 KDM1A KDM2A KDM4B KDM6B KDR KHDRBS1 KHK KIAA0930 KIF13B KIF14 KIF20A KIF20B KIF23 KIF2C KITLG KLF10 KLF13 KLHL24 KLHL29 KLHL36 KLHL9 KLK10 KNL1 KNOP1 KPNA2 KPNA3 KRCC1 KRT10 KRT17 KRT23 KRT32 KRT75 KYAT1 L3MBTL1 LAGE3 LAIR1 LAMA2 LAMB1 LAMB2 LAMB4 LAMP2 LAMP3 LARP1 LARP6 LBR LCOR LDB1 LDLRAP1 LEF1 LEPR LGALS1 LGALS3BP LGI1 LHPP LHX2 LIG1 LIG3 LIG4 LILRB3 LILRB4 LIMK1 LIMK2 LIN37 LIN7B LIPA LITAF LLGL1 LMBR1L LMNB1 LONP1 LPAR1 LPXN LRBA LRIG2 LRP10 LRP2BP LRP6 LRPAP1 LRRC20 LRRC41 LRRC59 LRRTM4 LSAMP LSM14B LSM3 LSM4 LSM5 LSM6 LUC7L2 LY6H LY86 LYPLA1 LZTFL1 MACF1 MACO1 MACROD1 MAD2L1 MADCAM1 MAG MAGEF1 MAGEL2 MAGI2 MAGOHB MAK16 MALL MAN2B1 MAN2C1 MANEA MAP1B MAP1LC3B MAP2K2 MAP2K3 MAP2K5 MAP2K7 MAP3K11 MAP3K7 MAP4 MAP4K3 MAP4K5 MAPK1 MAPK1IP1L MAPK6 MAPK8IP1 MAPK8IP3 MAPKAP1 MAPKAPK2 MAPKBP1 MAPRE1 MAPRE2 MAPRE3 MARCKSL1 MAT2B MATN2 MATR3 MBOAT7 MC4R MCAM MCF2 MCM10 MCM2 MCM3 MCM5 MCM6 MCOLN3 MCRS1 MCTS1 MDC1 MDH1 ME1 MECOM MECP2 MED1 MED22 MED24 MED6 MED9 MELK MEST METAP1 METAP2 METTL1 METTL13 MFAP3 MFF MFGE8 MFN1 MFSD6 MGLL MGST3 MICA MICU2 MIER2 MIF MKNK2 MKRN2 MLEC MLLT11 MLPH MLX MMD MMP17 MMP28 MMRN2 MMUT MNAT1 MOAP1 MOB3B MON1B MPHOSPH6 MPHOSPH9 MPP1 MPP2 MPRIP MPV17 MPZL1 MRFAP1L1 MRM1 MRPL12 MRPL13 MRPL15 MRPL19 MRPL2 MRPL20 MRPL23 MRPL28 MRPL42 MRPL57 MRPL58 MRPL9 MRPS12 MRPS14 MRPS16 MRPS2 MRPS28 MRPS30 MRPS31 MRPS33 MRPS7 MRTFA MRTO4 MSANTD2 MSH2 MSL1 MSL2 MSN MT1F MT1X MTCL1 MTERF1 MTERF3 MTFR1 MTG1 MTHFD1 MTHFS MTM1 MTMR11 MTNAP1 MTOR MTREX MTRF1 MTSS2 MXD3 MYBL2 MYC MYCBP MYF5 MYL4 MYO10 MYO16 MYO1C MYO5A MYO9A MYO9B MYOF MYOM1 MYOZ1 MYT1 MYT1L MZB1 NAA15 NAA40 NAALADL1 NACA NACAD NADSYN1 NAGPA NAIP NAP1L1 NAP1L2 NAP1L4 NAT1 NAT9 NCAPG NCAPH NCAPH2 NCBP1 NCF2 NCOA1 NCSTN NDC1 NDC80 NDRG4 NDUFA1 NDUFA3 NDUFAF1 NDUFAF3 NDUFB1 NDUFB11 NDUFB2 NDUFB3 NDUFB4 NDUFB6 NDUFC1 NDUFS1 NDUFS2 NDUFS6 NEB NECAB2 NECTIN1 NECTIN2 NEK1 NEMF NEMP1 NET1 NEU3 NEUROD2 NEUROD6 NFATC2IP NFE2 NFU1 NGDN NGFR NHERF2 NID2 NIN NIPA2 NISCH NIT1 NIT2 NKG7 NKX3-1 NLGN3 NLK NLRP2 NME4 NME5 NME7 NMI NMT1 NNAT NNMT NNT NOL11 NOL9 NOLC1 NONO NOP53 NOP56 NOSIP NOTCH4 NPAS2 NPC2 NPDC1 NPEPPS NPIPA1 NPL NPTN NPTXR NPY1R NR2C2 NR2F2 NR2F6 NRAS NRDC NRIP1 NRSN2 NRXN2 NSA2 NSD2 NSUN5 NTHL1 NUCB2 NUCKS1 NUDT1 NUDT15 NUDT6 NUP133 NUP160 NUP188 NUP214 NUP58 NUP62 NUP62CL NUP85 NUP88 NUP93 NUP98 NUSAP1 NVL NXN NXPH4 OBI1 OFD1 OGA OGFOD1 OGFOD3 OLA1 OLFM1 OLFML1 OLFML3 OPA1 OR12D2 ORAI2 ORC5 ORM1 ORMDL2 OSBP2 OSBPL10 OSBPL3 OSR2 OSTM1 OTUB2 OVOL2 OXA1L OXLD1 P2RX5 P2RY2 P4HB PABPC4 PACC1 PACS2 PAFAH1B1 PAFAH1B3 PAICS PAPOLA PAPSS2 PAQR4 PARP1 PARP11 PARP2 PARP4 PATZ1 PBX3 PCCB PCDH7 PCDH8 PCDHB12 PCID2 PCLAF PCM1 PCNX4 PCOLCE PDCD4 PDCD5 PDE1A PDE5A PDE6D PDE9A PDGFB PDIA2 PDK2 PDLIM1 PDLIM4 PDPN PDS5A PDSS1 PEF1 PELI1 PER1 PEX13 PEX2 PEX5L PFAS PFN1 PGBD5 PGM5 PHB1 PHB2 PHC3 PHF2 PHKG2 PHTF2 PI4K2A PI4KB PIAS4 PICALM PIDD1 PIEZO1 PIGC PIGN PIGO PIK3CD PIK3R5 PIN1 PIP4K2A PITPNA PITPNM1 PJA2 PKD2 PKN1 PLA2G15 PLA2G7 PLA2R1 PLAA PLAAT3 PLCH2 PLCL1 PLCL2 PLEKHA4 PLEKHA5 PLEKHA6 PLEKHF1 PLEKHG3 PLEKHM1 PLEKHO1 PLGRKT PLIN2 PLIN3 PLK1 PLOD3 PLP2 PLPP1 PLPPR2 PLSCR3 PLTP PLVAP PMAIP1 PMEPA1 PMF1 PMPCB PMS1 PMVK PNMA1 PNP PNPLA4 PNPO POGZ POLB POLD2 POLE2 POLG2 POLL POLR1C POLR2A POLR2B POLR2D POLR2E POLR2I POLR2K POLR2L POLR3C POLR3G PON3 POP4 POPDC2 POPDC3 POU3F3 POU6F1 PPAT PPCS PPIA PPIB PPIH PPIL2 PPIP5K2 PPM1B PPM1D PPM1E PPM1G PPOX PPP1CA PPP1R12A PPP1R16B PPP1R2 PPP1R37 PPP2R1B PPP2R2A PPP2R3A PPP2R3C PPP2R5D PPP3CC PPP4C PPP4R1 PPP4R2 PPRC1 PRCC PRDX1 PRELID3A PRIM2 PRKAA1 PRKACA PRKAG1 PRKCZ PRKD1 PRKD2 PRKDC PRMT1 PRMT2 PRMT5 PRODH PROM1 PRPF18 PRPF38B PRPF39 PRPF4 PRPF6 PRPH2 PRR7 PRRC1 PRRC2C PRRG2 PRSS16 PRSS21 PRUNE1 PRUNE2 PSKH1 PSMB1 PSMB6 PSMB7 PSMB9 PSMD14 PSMD2 PSMD3 PSMD4 PSMD8 PSME1 PSME2 PSME4 PSMF1 PSMG1 PSMG2 PTBP1 PTBP2 PTCD3 PTDSS2 PTER PTGES3 PTGS1 PTH1R PTK2 PTK6 PTN PTPN1 PTPN12 PTPN21 PTPN22 PTPN7 PTPRB PTPRC PTPRH PTPRK PTPRN2 PTPRO PTPRT PTPRU PTTG1 PTX3 PUF60 PUM2 PUS1 PUS7 PUS7L PWP1 PYCR1 PYGB PYGL PYGM QPRT QTMAN R3HCC1 RAB11A RAB14 RAB38 RAB5A RAB6A RAB7A RAC2 RACGAP1 RAD51B RAD51C RAD51D RAD52 RAD54B RAD54L RALB RALYL RAN RANBP10 RAP1B RAPGEF3 RASA2 RASAL1 RASSF1 RB1 RBBP4 RBBP5 RBBP7 RBM14 RBM15 RBM15B RBM19 RBM28 RBM34 RBM41 RBM42 RBM8A RBMX2 RBX1 RCBTB1 RCC1L RCHY1 RCN1 RDH5 RDX REC8 RECQL4 REEP1 REEP4 RENBP RETREG3 RFC1 RFC2 RFC3 RFC4 RFPL2 RFX3 RFX5 RGCC RGP1 RGS1 RGS12 RHBDF2 RHBDL1 RHOA RHOD RHOT2 RIC3 RIF1 RIMS1 RIMS3 RIN3 RNASEH1 RNASEH2A RNF10 RNF122 RNF125 RNF138 RNF167 RNF19B RNF2 RNF220 RNF31 RNF4 RNF41 RNF43 ROR2 RPGRIP1L RPH3AL RPIA RPL10A RPL14 RPL15 RPL17 RPL18 RPL19 RPL22 RPL23A RPL27 RPL28 RPL29 RPL31 RPL32 RPL35A RPL36 RPL36AL RPL37A RPL38 RPL4 RPL8 RPLP0 RPLP1 RPLP2 RPP30 RPP38 RPRD2 RPRM RPS15A RPS16 RPS19 RPS2 RPS24 RPS27L RPS29 RPS3A RPS4Y1 RPS6KA1 RPS9 RPSA RRAGA RRAGC RRM2 RRP1B RRP9 RSAD1 RSF1 RTF2 RTN1 RTRAF RUNDC3B RUNX1 RUNX1T1 RUVBL1 RUVBL2 S100A10 S100A11 S100A13 S100A4 S100A6 S1PR5 SAC3D1 SACK1E SACM1L SAE1 SALL1 SALL2 SAMSN1 SAR1A SAT1 SAYSD1 SBNO2 SCAMP2 SCAMP3 SCAMP5 SCAND1 SCARF1 SCG3 SCGB1D2 SCMH1 SCML2 SCN2B SCN8A SCNN1D SCPEP1 SCRG1 SCUBE2 SDC3 SDHA SDHAF3 SEC13 SEC14L5 SEC16A SEC23A SEC61A1 SEC61B SEC61G SELENBP1 SELENOT SELENOW SEMA4D SEMA6A SERBP1 SERGEF SERPINB13 SERTAD3 SETBP1 SETD2 SETD3 SETMAR SETX SF3B5 SFPQ SFRP4 SFXN1 SFXN3 SGCA SGK1 SGK2 SGSH SH3BP2 SH3BP4 SH3GL2 SH3PXD2A SH3TC2 SHCBP1 SHLD2 SHOC2 SIAH2 SIGLEC9 SIGMAR1 SIM1 SIN3B SINHCAF SIPA1L1 SIRT5 SIRT7 SIVA1 SKAP1 SKI SKIC8 SKP1 SKP2 SLAMF1 SLC12A6 SLC12A9 SLC14A2 SLC16A3 SLC17A5 SLC19A2 SLC1A5 SLC1A6 SLC22A17 SLC22A5 SLC23A2 SLC24A1 SLC25A1 SLC25A15 SLC25A16 SLC25A46 SLC25A5 SLC27A6 SLC2A4RG SLC2A5 SLC2A6 SLC30A9 SLC35A5 SLC35E2B SLC35G2 SLC38A1 SLC38A12 SLC38A7 SLC3A2 SLC4A3 SLC52A1 SLC66A2 SLC68A1 SLC6A12 SLC75A1 SLC7A1 SLC7A5 SLC7A7 SLC7A8 SLC8A1 SLC8A2 SLC8B1 SLC9A1 SLC9A2 SLC9A7 SLC9A8 SLCO2A1 SLCO4C1 SLIRP SMARCA5 SMARCD2 SMC2 SMC4 SMG5 SMG9 SMNDC1 SMPDL3A SMPX SMUG1 SMURF1 SMYD3 SNAPC1 SNAPC5 SND1 SNF8 SNPH SNRNP25 SNRNP40 SNRPA1 SNRPC SNRPD1 SNRPD3 SNRPE SNRPF SNRPG SNW1 SNX11 SNX17 SNX3 SNX6 SNX7 SOCS5 SOD1 SOD2 SON SORL1 SOX17 SOX2 SP2 SPAG7 SPATA20 SPATA7 SPCS1 SPG11 SPG7 SPN SPON1 SPON2 SPOP SPR SPRR1B SPRY2 SPSB3 SPTAN1 SPTLC1 SQSTM1 SRGAP3 SRM SRP72 SRP9 SRPRB SRR SRRM1 SRRT SRSF3 SRSF5 SRSF6 SRSF7 SSB SSBP1 SSBP2 SSR1 SSRP1 SST SSX2IP SSX7 ST7 STAG3 STAMBP STAT3 STIL STK24 STK39 STRN4 STS STX16 STX1A STX2 STX6 STX7 STX8 STXBP1 SUCLG1 SUCLG2 SUGP1 SUPT16H SUPT6H SURF1 SURF2 SUSD4 SUV39H1 SUV39H2 SVEP1 SYNC SYNCRIP SYNE3 SYNGR2 SYNPO SYT5 SZT2 TADA3 TAF10 TAF1B TAF6L TAL1 TALDO1 TANC2 TAS2R16 TATDN2 TAX1BP1 TBC1D16 TBC1D17 TBC1D19 TBC1D5 TBC1D8 TBCB TBL1X TBL1XR1 TBL2 TBP TBPL1 TBR1 TBX21 TBX5 TCEA1 TCEA2 TCERG1 TCF7L2 TCIRG1 TCN1 TDP1 TDP2 TENM4 TERF2IP TES TEX261 TEX264 TEX30 TFAM TFAP2A TFAP2C TFDP1 TFDP2 TFF3 TFG TFIP11 TFPT TGIF2 TGOLN2 THAP10 THNSL2 THOP1 THTPA TIA1 TIAM1 TIMELESS TIMM13 TIMM17B TIMM23 TIMM9 TIPARP TIPIN TKT TLE1 TLE3 TLE4 TLE5 TLK2 TLL2 TLN2 TLR2 TLR3 TLR8 TM6SF1 TM9SF2 TMCC2 TMED10 TMED2 TMEM109 TMEM11 TMEM121 TMEM127 TMEM135 TMEM147 TMEM151B TMEM168 TMEM176B TMEM187 TMEM222 TMEM267 TMEM33 TMEM39A TMEM63A TMEM97 TMLHE TMPO TMSB10 TMX1 TNFAIP2 TNFRSF10B TNFRSF10C TNFRSF11A TNFRSF12A TNFRSF21 TNFSF14 TNIP1 TNNC1 TNNI2 TNNI3K TNNT1 TOMM34 TOP1 TOP2B TOP3B TOP6BL TOR1A TOX4 TP53BP1 TP53BP2 TP53I11 TP63 TP73 TPCN1 TPD52L1 TPD52L2 TPI1 TPPP3 TPR TPSAB1 TPX2 TRAF4 TRAF6 TRAK2 TRAM2 TRAP1 TRAPPC10 TRAPPC13 TRAPPC3 TRAPPC4 TREX2 TRHDE TRIAP1 TRIB3 TRIM21 TRIM32 TRIM44 TRIM46 TRIM9 TRIP12 TRMT112 TRMT1L TRO TSKU TSLIG3A TSPAN1 TSPAN14 TSPAN2 TSPAN3 TSPAN4 TSPAN6 TSPAN9 TSPYL4 TSPYL5 TSR1 TTC1 TTC28 TTC4 TTF1 TTI1 TTK TTLL7 TTYH1 TUBA1A TUBA1B TUBB TUBB3 TUBB4B TUBG1 TUBG2 TUFM TUG1 TWF1 TWSG1 TXLNA TXN TXNDC15 TXNRD1 TXNRD2 TYRO3 U2SURP UAP1 UBA52 UBAP2 UBE2A UBE2C UBE2E1 UBE2H UBE2I UBE2M UBE2Q1 UBE2S UBR4 UBR7 UBTD1 UBTF UCHL3 UCHL5 UEVLD UFSP2 UGCG ULK1 UNC13B UPF3A UPF3B UQCR10 UQCRC1 UQCRFS1 UQCRQ URB2 URI1 USE1 USH1C USP12 USP21 USP22 USP34 USP48 USP7 USP8 UTP11 UTP14A UTP20 UTP3 VAC14 VAMP1 VAMP3 VAMP8 VAPA VAPB VAT1 VAV1 VAV2 VCL VCP VDAC2 VDAC3 VEGFA VEZF1 VGLL4 VHL VIPAS39 VKORC1 VOPP1 VPS13C VPS26A VPS4A VPS4B VPS54 VPS9D1 VRK1 VWA1 WASHC4 WASHC5 WBP1L WBP2 WDFY3 WDR12 WDR25 WDR43 WDR73 WDR76 WDR82 WDR91 WDTC1 WIPF2 WIPI1 WNT4 WNT6 WSB1 WWP2 WWTR1 XPNPEP2 XPNPEP3 XPO1 XPO4 XPO6 XPOT XRCC6 XYLT2 YBX1 YEATS2 YIPF2 YIPF5 YKT6 YME1L1 YTHDF2 YWHAB YY1 ZBP1 ZBTB11 ZBTB24 ZBTB44 ZC3H13 ZC3H15 ZC3H4 ZDHHC17 ZDHHC24 ZDHHC6 ZEB1 ZEB2 ZFHX2 ZFP36L2 ZFP37 ZFPM2 ZFR ZFR2 ZKSCAN8 ZMPSTE24 ZMYM3 ZMYND10 ZNF107 ZNF132 ZNF154 ZNF184 ZNF197 ZNF219 ZNF222 ZNF226 ZNF235 ZNF248 ZNF273 ZNF280B ZNF282 ZNF318 ZNF32 ZNF335 ZNF33B ZNF34 ZNF35 ZNF394 ZNF395 ZNF415 ZNF440 ZNF442 ZNF446 ZNF484 ZNF506 ZNF557 ZNF571 ZNF576 ZNF580 ZNF593 ZNF609 ZNF614 ZNF623 ZNF654 ZNF667 ZNF672 ZNF675 ZNF75D ZNF79 ZNRD2 ZPR1 ZSCAN16 ZSCAN18 ZSCAN31 ZSCAN32 ZSCAN9 ZSWIM1 ZSWIM8 ZWINT
